Paper: PMC4275582
Source: Rummagene, which extracts columns of genes from supplementary tables. Genes are given as human symbols even where the study used another organism, and not in the table's order.

Column: elife04449s002.docx-0-Human_gene
Caption: immunoprecipitates over control, and 45 of them had at least one C. elegans homolog (**Supplementary file 2**)  Top interactors of human LINKIN identified by mass spectrometry (>fivefold enriched over control).DOI: http://dx.doi.org/10.7554/eLife.04449.018
Genes (65): CTNNB1, ALG5, SLC3A2, ATP6AP1, COA1, HLA-A, LSR, SLC25A5, CCT3, ATP5F1C, EEF1A1, SLC25A22, GPX8, SLC25A3, FAR1, TUBB4B, GANAB, DNAJB11, DNAJA2, DSG2, TIMM50, UGGT1, OCLN, SIGMAR1, TUBB2B, SLC25A33, SP1, SDF2L1, RELB, DYNLRB1, YY1, COXFA4, SLC25A13, RNF138, SDF2, CANX, SLC25A6, RUVBL2, SLC25A1, SFXN4, TUBB, TUBA1C, CDC42EP1, TFRC, ITFG1, HSD17B12, HSPA5, HSPA13, AGTRAP, RUVBL1, SPCS3, LMAN2L, ZNF470, STX12, SLC25A11, MGAT2, ATP5MK, NUP210, DNAJA1, DCAKD, MKRN2, PISD, IDH2, TMED10, LMAN2
